Paper: PMC11925333
Gene lists read by software from the paper's tables and supplementary files (Rummagene). Names were converted to human gene symbols, whatever the organism studied; row order is not kept.

Column: ja5c01108_si_001.pdf-4-Atom; ja5c01108_si_001.pdf-9-Atom
Genes (10): PSMD1, C7, C5, C4A, C3, C12orf57, C9, C6, SUPT20H, C2

Column: ja5c01108_si_001.pdf-4-Atom_1
Genes (7): C7, C12orf57, C6, SUPT20H, C5, C3, C9

Column: ja5c01108_si_001.pdf-4-Atom_2
Genes (7): C9, C5, C12orf57, SUPT20H, C4A, C7, C6

Column: ja5c01108_si_001.pdf-4-Atom_3
Genes (5): SUPT20H, C4A, C12orf57, C6, PSMD1

Column: ja5c01108_si_001.pdf-9-Atom_1
Genes (7): C9, C6, C3, PSMD1, C2, C12orf57, C4A

Column: ja5c01108_si_001.pdf-9-Atom_2; ja5c01108_si_001.pdf-26-Atom_2
Genes (10): C3, SUPT20H, PLAC8, C6, C2, C4A, C12orf57, C9, C7, C5

Column: ja5c01108_si_001.pdf-9-Atom_3; ja5c01108_si_001.pdf-26-Atom_3
Genes (11): PLAC8, C4A, BBS9, C5, SUPT20H, C2, C3, C6, C7, C12orf57, C9

Column: ja5c01108_si_001.pdf-15-Atom_1
Genes (8): C5, C9, C4A, SUPT20H, C2, PSMD1, C3, BBS9

Column: ja5c01108_si_001.pdf-15-Atom_2
Genes (11): SUPT20H, C12orf57, C6, C3, BBS9, C7, C9, TBL1XR1, C2, C4A, C5

Column: ja5c01108_si_001.pdf-15-Atom_3
Genes (12): C4A, C7, C2, C3, SUPT20H, BBS9, TBL1XR1, C5, C6, PLAC8, C9, C12orf57

Column: ja5c01108_si_001.pdf-21-Atom_2
Genes (7): C7, C6, C5, SUPT20H, C9, PLAC8, C12orf57

Column: ja5c01108_si_001.pdf-21-Atom_3
Genes (8): C12orf57, PLAC8, PSMD1, C6, C4A, SUPT20H, C3, C7

Column: ja5c01108_si_001.pdf-26-Atom
Genes (11): SUPT20H, C5, C4A, C9, C2, C6, C7, PSMD1, BBS9, C3, PLAC8

Column: ja5c01108_si_001.pdf-26-Atom_1
Genes (9): C2, C5, C3, PSMD1, PLAC8, C4A, SUPT20H, C9, C12orf57

Column: ja5c01108_si_001.pdf-33-Atom_2
Genes (10): BBS9, SUPT20H, C5, C3, PLAC8, C4A, C6, C7, C2, C12orf57
